Paper: PMC10894261
Gene lists read by software from the paper's tables and supplementary files (Rummagene). Names were converted to human gene symbols, whatever the organism studied; row order is not kept.

Column: 41467_2024_46139_MOESM1_ESM.pdf-6-TargetAntibodySupplierMetal_MassElementConcentration_Clone_ug_ml
Genes (5): CD14 CD44 ENTPD1 FCGR1A PTPRC
